Source: Rummagene, which extracts columns of genes from supplementary tables. Genes are given as human symbols even where the study used another organism, and not in the table's order.

Genes (7): EDARADD ELOVL2 FHL2 KLF14 PDE4C SST TRIM59
Column: 414_2023_2967_MOESM2_ESM.xlsx-Tabelle1-Gene
Caption: three reactions with primers for eight different markers (for primer sequences see Supplementary Table **1**)  (XLSX 11 kb)

Paper: PMC10085938
